Paper: PMC11585128
Gene lists read by software from the paper's tables and supplementary files (Rummagene). Names were converted to human gene symbols, whatever the organism studied; row order is not kept.

Column: 40168_2024_1964_MOESM1_ESM.xlsx-Table_S21-Table_S21_Different_genes_in_liver_among_Control_NASH_and_NASH-T_groups
Genes (43): ABCC2, ACADL, ACOT8, ACSL5, BAAT, CCL20, CEBPB, CPT1B, CPT2, CXCL8, CYP8B1, DHCR24, DHCR7, EBP, FABP4, FADS2, FDFT1, FOSB, GPX2, GPX3, HMGCR, HMGCS1, HSD17B12, HSD17B4, HSD17B7, IL17A, IL1B, MAPK10, MMP1, MMP9, MSMO1, NSDHL, PPARG, PTGIS, PTGS2, SC5D, SQLE, STS, SULT1B1, SULT1C2, TM7SF2, TNF, UGT8

Column: 40168_2024_1964_MOESM1_ESM.xlsx-Table_S23-Unnamed_3
Genes (31): ACSL3, COX10, CPT1C, ERBIN, FABP4, FOSB, HSP90AB1, IFNAR2, IFNGR1, IL17A, IL18, IL23R, ITPR1, JUN, MMP1, MT-CO1, MT-CO2, MT-CO3, MT-CYB, MT-ND1, MT-ND2, MT-ND3, MT-ND4, P2RX7, PLCG1, PTK2, PTPN1, SUGT1, TAB2, TBK1, TRAF6

Column: 40168_2024_1964_MOESM1_ESM.xlsx-Table_S24-Unnamed_3
Genes (22): ACTG1, FABP4, FOSB, IL17A, IL23R, JUN, MMP1, MT-CO1, MT-CO3, MT-CYB, MT-ND1, MT-ND2, MT-ND3, MT-ND4, PLCG1, SDHC, SOS2, TAB2, TBK1, TRAF6, TSC1, UBC

Column: 40168_2024_1964_MOESM1_ESM.xlsx-Table_S25-Unnamed_3
Genes (20): ATG5, BCL2, CCNG2, CYTH1, DIAPH1, FASLG, HSP90AB1, IGF1R, ITGB1, ITPR2, MAN2B1, MANBA, MAP2K4, MAPK9, RPS27A, RPS6KA3, STK4, TAB2, UBC, USP7

Column: 40168_2024_1964_MOESM1_ESM.xlsx-Table_S26-Unnamed_3
Genes (7): BCL2, BIRC3, PIK3CB, PLCG1, PPP3CC, PTPRC, RPAP2

Column: 40168_2024_1964_MOESM1_ESM.xlsx-Table_S27-Unnamed_3
Genes (10): BCL2, BIRC3, MAF, MALT1, MAP3K5, MAPK1, MAPK8IP3, NFATC3, PPP3CC, RASGRP1

Column: 40168_2024_1964_MOESM1_ESM.xlsx-Table_S28-Unnamed_3
Genes (6): MT-CO1, MT-CO3, MT-CYB, MT-ND2, MT-ND4, SMARCA2

Column: 40168_2024_1964_MOESM1_ESM.xlsx-Table_S31-Unnamed_1
Genes (22): ABCC2, ACOT8, ACSL5, BAAT, CPT1B, CPT2, CYP8B1, FABP1, FOSB, GPX2, GPX3, HMGCR, HSD17B12, HSD17B4, IL17A, MAPK10, MMP1, PPARG, PTGIS, SULT1B1, SULT1C2, UGT8
